Source: Rummagene, which extracts columns of genes from supplementary tables. Genes are given as human symbols even where the study used another organism, and not in the table's order.

Genes (1052): UTP6, PTGER2, RAD51AP1, CTNS, RNF180, SSBP2, USP49, MB21D2, LRCH3, RCC1, KRR1, POP5, NECAP2, RAB9A, LAMB1, TMEM184C, SEMA5B, ZC3HC1, MRPS7, PRPF39, FAM227B, RNH1, PIGZ, VEGFC, FDFT1, SAMD4B, DEPDC1B, SDC2, VAV1, FKBP2, TNPO2, ZHX1, SLC12A8, DNAL1, CSTF2T, PIEZO2, ATP6V1B1, IFT172, GARS1, SUSD6, SPTLC1, APOL1, PPP6C, IQGAP1, LRRC37A, CAMKK1, DGCR2, YWHAQ, VTI1A, NCSTN, UBXN1, PCSK2, NUDT13, ZNF586, NRG2, RAVER1, UBE2D2, MTHFD1, TAF2, LRRC37A2, SAR1A, PRKCH, SUMF1, PRKAR1A, HAVCR1, BCL2L1, NSF, EFEMP2, COL4A3, MFSD11, ABCF1, UEVLD, ARMCX3, SMG1, DUSP3, CCDC17, TMEM63B, FXN, VAX2, CLTC, SLC71A1, CPSF4L, TBCEL, MAP3K7CL, RETREG2, GCN1, STAT1, NCAN, CHD5, PPP6R3, ZNF45, CYB5D1, SIPA1L3, AP1M1, TRPC4AP, PRKCZ, EXT1, ADRA1A, TGM2, DNAJC3, SBF1, SORT1, ABCA4, ZNF551, DTX1, FA2H, RAB3B, SLC6A16, GOLT1A, TBPL2, KCNN3, AKAP9, RPL22, FOXRED2, POLR3C, MTA3, UBE4A, MYO1B, KAZN, NMU, PIK3R3, GLOD4, AP3S2, NRCAM, ATP5ME, CHML, PPIP5K2, CHCHD3, UBE2G1, PIBF1, EYS, UBA52, ATXN7, FRMD4A, TM2D3, ZMAT5, COX4I1, POLE4, PPP2R2A, STS, AGO2, APOA2, ERI1, PNPO, GRM3, COLEC10, MYO9A, THBS1, ALDH1A2, GNPDA2, PALS1, ASAP3, LGALS3, SCPEP1, CAMTA2, FBXO42, TMEM179, ANKUB1, POLR3H, PHF20, STX6, PTGFRN, PCGF3, PLOD2, ZNF620, FBXW7, PPHLN1, NDUFA8, FAM222A, STAT5B, APPL2, ARL6IP1, DNMT1, GPBP1L1, CD163, PDIA5, APBB2, CYP26A1, SLC7A6, GPATCH2L, ADCY3, PICALM, CPA2, RIPPLY2, STK11IP, SMAGP, CCPG1, VDAC1, G2E3, NFIX, NELFA, MRAP2, SKP1, GFPT1, PBX3, TRNT1, WWOX, CA13, POLDIP3, MTA2, ABR, STAC, AZGP1, CELF1, PPFIA1, CLDN1, UBA2, CCDC191, PIGU, CSN2, FAF1, WNK1, RPL39L, CLN3, DAP3, BEND7, XPO7, CHCHD1, CRELD1, LMNA, NECAB2, ERLEC1, CFL1, ZBTB20, DARS1, CYP26C1, UQCRQ, FAM193B, FBXO22, RASSF6, UBE2H, ERG, WDFY1, PMP22, PRDX6, MAP4K5, ZNF571, ATRNL1, CERT1, IDI1, USP36, PITPNC1, LHX6, TSFM, TNRC6C, GPR19, SMURF2, KHDC4, TBC1D23, AUTS2, LRRC58, MACROD2, KPNA1, DUS4L, NXPH4, RUFY1, ETFA, RAB11FIP3, PPP1R1C, ABI2, RGS12, RAD18, SF3A3, ZNF573, SLC38A1, PIK3C3, FCHSD2, GMEB2, YAP1, EML3, TRADD, FAM222B, KDM2A, ROBO1, ZNF280A, SMYD3, PPM1E, DDOST, DIXDC1, PCMT1, TMEM123, FBXO11, DELE1, PRELID3B, HOOK1, FAR2, DCAF7, ABHD12B, GOLGA6A, SLC25A3, FLYWCH2, NUDT1, LIG1, YAF2, PGAP2, SENP6, TRPM7, GDPGP1, NBR1, RASA1, INVS, DPY19L1, SEH1L, MTERF3, GABRP, TECTA, ZNF511, DNM1L, RAVER2, MYH13, CRK, BIRC3, ELAPOR1, TMX2, DHX32, CALD1, PTPRJ, PTPN4, XKR9, PHRF1, EPB41L4A, HPS4, GEMIN4, FOCAD, SCAI, SBSPON, LRRFIP1, UBE4B, FAM76B, SCAMP4, GBF1, ANPEP, EIF5B, CD109, ORMDL3, NVL, TERF2, CLDN4, TCF12, AK6, RPA2, ARMH3, CKLF, MLLT10, PIGX, TMED9, PDE11A, CHCHD10, USP34, ENTPD5, IL15, EFL1, ZNF143, PCBD2, RPL6, ZFAND3, PRICKLE1, PDHX, ANO7, FILIP1, AGPAT4, MEIG1, NEK6, HGSNAT, GRAMD1C, ITGAL, GBP3, AKIP1, ZMYND8, RPS6, RLF, CLU, LAMC2, LEAP2, ADNP2, ZNF57, PUM1, RACGAP1, TMEM139, CNRIP1, USP39, SGPL1, CDH1, IFT88, MITF, C6orf47, LIMK2, CTSB, USP13, EIF4EBP1, FGF4, SVIL, EQTN, SHANK1, OCIAD2, KISS1, EPRS1, ZBTB25, PATJ, ABCC1, GPX7, ACTN1, ASAP2, SBF2, CARS1, MTFR1, MTHFD1L, FBXL7, AOPEP, FAM151B, THAP5, MTCH2, TPD52L2, ABL2, CDK5, ACER3, WWC2, KLHL29, DLC1, WDR72, PTPN12, ADRB2, SBNO2, USP6NL, ZNF20, CLEC9A, CCM2L, PAIP2, PARVA, NT5C, HMOX2, NEMP2, CIART, TTC39C, RXFP1, GAS6, PPP1R37, OTUD6B, TMED8, LBHD1, IFT57, BSCL2, TOGARAM2, NF2, MBD1, NCOA2, MXRA7, NRXN3, MRPL47, UBE2Z, SPTAN1, PHF10, ARHGAP29, MFF, CPSF6, SLC66A2, TRAPPC9, RTF1, LRP11, CCDC32, GSDMC, COL12A1, WDR59, CASP7, SWAP70, VPS11, TSPAN4, XRCC6, PRKAA2, SLC38A12, SRSF7, CACHD1, BLTP3B, MGRN1, PDXK, ABCA1, CCDC88A, TRIM2, SPRY3, LDLR, ANKAR, TANC2, EVI5, SREBF2, DISP1, ZNF154, ETHE1, B3GALNT2, WDR41, RPS18, AAK1, CCNH, ITGA3, ASNSD1, FCHO2, SPINK9, IL20RB, NEO1, INSL6, POLR2E, BRWD1, GIPR, FCF1, FHIT, WDR48, RPS3A, ALDH1A3, ERLIN2, ATF2, MYEOV, PEX6, ZNF804B, LARS2, PTPRM, ACE2, ZNF738, SMIM3, SMCO2, UBE2Q2, ITPR1, BCL7A, ZPR1, CUL5, ARL1, TSLP, DHRS12, GPI, CEP128, LAPTM4B, SFI1, CHD9, UNC5B, ST8SIA5, DCLRE1C, UQCRC1, NPC2, ZNF625, SH3D19, PEA15, KCNA7, CBLB, DNAAF9, HIF1AN, COX16, FARP1, TMOD1, TPM4, PDE4DIP, NQO1, SEMA6D, TEDC1, LSM10, MS4A4E, COX6B1, TMEM245, TNFRSF10B, HELQ, CELF2, PAWR, NCAPD2, JTB, BCOR, PPP2R3A, PARL, GRB2, GGT1, IFT25, WNT5B, CYREN, CLN8, RAB11FIP1, PDE4D, HLA-G, ZNF425, ARHGEF10L, LRRC8C, AIF1L, IARS2, CHRNE, SCRN3, KIF13A, MEIS1, LRBA, GTPBP10, PFN2, OSBPL2, SORL1, CNOT2, COG5, BNC2, SNX30, CDC42BPB, AIMP2, KREMEN1, FAF2, LSM1, ESCO1, FBLIM1, EXPH5, CLPS, SPPL2A, C12orf76, PNKD, PTPN2, USP8, PIP5K1A, CHD4, CREBRF, GPBP1, KLHL7, BMPR2, CBX1, COL4A2, RSRC1, WEE1, PSKH1, HAUS4, NDUFS4, ITGB1BP1, DDIT3, MRPL1, AXL, E2F1, DCAF8, CDK12, ALDH6A1, CLPX, OFD1, FAM47E, SCYL2, CBL, LRRFIP2, GCLM, RFC1, LMAN2, ST3GAL3, CSNK1D, ZFAT, LRIF1, TSLIG1, TTC28, PRORP, BRIP1, PANK3, COMMD2, FEN1, RPAP3, DDIAS, SHISA9, NRDE2, PYY, BCAP29, ACAT1, CXADR, SSR3, ZNF383, ADIPOR2, MOSPD2, UBAC2, FSTL4, ATXN3, MTMR10, CYSLTR1, MAP4, ARID3B, RELB, DNAJC1, CCDC88C, NOVA1, ABRAXAS1, MANBAL, WDR44, ITPRIPL2, CCZ1B, MIER1, BPNT1, ST6GALNAC6, NUP98, GSS, PAPOLA, SHANK2, WRAP53, RSF1, GDPD5, NDST3, HSPA1A, ZC3H15, SPINT1, RPL39, TMEM101, NFATC3, CTSZ, TEAD2, RRM2, AP1B1, SULT1A1, BBS9, SAP30, STT3B, SLC8A1, CAV2, CAMSAP2, RIGI, NUP210, C1QTNF6, DNAJC25, ELOA, CTNNA1, TRIM17, IGSF5, DMTF1, RAD51B, CCDC14, RTRAF, DNM2, RRP36, TCOF1, ITCH, SH3BP2, QTRT2, HSPA4, DDI2, FGD4, RHOA, S100A5, MND1, GTF3C2, CLIP1, MYEF2, PCNX1, SPEF2, SRGAP3, BAG4, SCN8A, C12orf56, PDCD6, PARP15, AIG1, NUCKS1, RIC1, VPREB3, TOP2A, CEP295, PKN1, WDR6, AGAP9, EFCAB13, SYT16, BMPR1B, PPP1R18, RASA2, STAU2, TBL1X, NUDT9, CSAG1, TBC1D22A, NBPF1, CNOT8, MAP2K2, MTREX, ZFX, GSDMB, ARMC8, PABIR3, PPP1R3F, ZNF347, CSE1L, PDE12, TRIM37, PACRGL, UTP11, HMGCS1, MILR1, ADAM9, WNK2, VPS45, KAT6A, SHISAL2A, NDUFV3, LYPD6B, BORCS5, GTF3C3, SH3GL3, NAV1, COMMD1, UBAP2L, WDR33, CORO1C, CD163L1, SNX24, ZMPSTE24, QRICH1, SLC30A6, PRKG2, BAZ1B, RPS6KB1, PFKM, ZNF33B, ARMCX4, HSDL2, SNRPA1, RHOG, ASXL1, TRERF1, GALK2, SACS, MSI2, GIN1, KCNMB3, AMER3, WDR91, POU6F2, ACTR2, NIT2, KANSL1, PPM1H, SCN2A, GRAMD4, PPDPF, SLC49A3, USP33, MATR3, SPTLC3, UBN1, SRC, MOB3B, KMT5B, SCUBE2, ABCC4, IK, GNPNAT1, SYT12, IFRD1, ITPKC, CDK7, MAST4, TMEM248, KIDINS220, XPR1, LCLAT1, ATF7-NPFF, CELSR2, ARHGAP11A, RAP1GAP, FBXL20, CAPN9, ZSCAN23, ACSL4, ANKS6, KIF3C, SMIM29, HKDC1, TMED2, DIPK1B, KDM4A, FBXL13, HK1, HNRNPA2B1, MUC16, ADIPOR1, PPP1R9A, PARP8, CRB2, AKR1E2, CALB1, PAPPA, MYL5, PSD3, ZNG1A, LAIR1, TTLL9, RASGRP3, CDYL, KLRD1, AP3S1, CDK6, TSSK3, PACSIN2, TEAD1, OCLN, CCDC138, HM13, SNX2, SERF1A, MTF1, ZNF83, ALG8, WDR43, MYO9B, NALF2, MCF2L, SLC35A3, PAMR1, TOR1A, MRI1, SBNO1, SPIRE2, TMEM33, RSBN1L, ELAPOR2, RGS10, FERRY3, AFG1L, ARRB1, SHOC2, MPV17, CNTN5, FBXO38, NCK2, MLPH, CRMP1, EXO5, STRBP, CHPT1, SEC24A, UBE2L3, GATD3, ZBTB26, RAI1, SASH1, TLCD3B, PLEKHH1, DCAF12, BRK1, HOXC5, RPS19, EPS8L2, ARHGAP10, UBE2J2, MECOM, TJP2, PHAF1, ACTL6A, HOXC4, PIP5K1C, SUCLG2, RERE, SMARCC1, LASP1, DENND2C, STAG2, WDR47, USP10, TRIP11, TIMM50, AKAP8L, TYW2, TNFSF12, NPM1, KYNU, SCAMP1, ABI1, SUFU, NEDD9, SIK3, SLC25A21, ZNF582, PWP2, RAB40B, TPX2, HNRNPH1, AHRR, PHAX, STIM1, TEP1, ADAMTSL3, PUDP, ZBTB6, PRIM2, ZSCAN1, ACSBG1, ZCCHC4, TAF1, FAM185A, FBXO46, ZNF700, ZNF28, PIAS3, RHBDF2, OIT3, PEX11G, MCRS1, PBRM1, MNAT1, TMEM216, PTGR1, LDLRAD3, NUBPL, PLB1, CFAP54, CTDSPL2, NDUFC2, KCTD17, ZFYVE9, SNX20, DBT, CYP1B1, NCK1, DTWD2, YPEL5, MSRA, ANKLE1, KLC1, MTFMT, JAK3, ORC3, QKI, AFF4, SYNM, MTBP, NCOR2, JPT2, LCORL, YEATS2, SPRTN, RDH13, CDHR3, TM9SF1, ACBD5, AP3B1, KIF1B, MAST2, FRMD8, EEF1AKMT2, ATF7, PDCD6IP, DDAH1, AMDHD1, FUOM, SIX4, C2orf76, GNG10, TBC1D13, TRAPPC8, ZMYM2, LEMD1, STOM, SLC29A1, KTN1, DNAH3, CACYBP, NME1-NME2, TUBB, RAB3IP, SCN2B, ATP8A2, NDC80, PPFIBP1, MAPKAPK5, CANX, RNF4, ATP5PB
Column: 41598_2019_39878_MOESM1_ESM.xlsx-S2-Unnamed_20
Caption: were analyzed using defuse, a package for prediction fusion transcripts from RNA sequencing (RNA-seq) data**1**  Supplementary Dataset 1

Genes (1075): FANCM, NOL4, CHKA, MFSD1, PLEKHG1, TNPO2, NONO, RHOD, SPINK1, TCF7, SKIDA1, GOLT1A, ITPR1, ZNF143, ADAMTSL3, ARHGEF3, MRPS14, BACE1, LCLAT1, LEMD1, MORN5, ENO1, CDH3, GBE1, WDR75, DKK4, NEDD8, SLC38A10, PAF1, FHIP1A, GRM3, SLC30A9, FBXO22, ODF2, HCK, ERC1, UTP11, AFF4, CDH13, RRN3, PTCHD4, KMT5B, CD53, POGLUT3, OPHN1, LRRK1, GIN1, ABHD11, ARPC2, DNAJC1, TNRC6B, INPP5F, PAK2, GDF11, MRPS23, MSL2, GLIS3, RNF215, NCOR1, TUBD1, OPRD1, FGGY, SPINT2, ZNF511, WDR47, CCDC178, PEA15, GNB1, TM9SF4, SKP1, CSRNP1, TMLHE, FXN, CDKN3, MXRA7, MRNIP, STK24, KAT2B, NCBP2, GATD3, BRIP1, ADCY8, DCAF8, PABIR3, PLA2G15, PSME4, PDS5A, ACAT1, ZNF684, RRM1, KDM4A, CAPN11, KCND2, FMNL1, USP53, DLST, PPFIBP1, RBM47, PDE4DIP, PTGR1, RHOBTB2, SLC35D2, CD96, FANCC, ITGAL, ACTN1, SMG1, ITGAV, SH3BP4, ZNF83, CLEC9A, TMPRSS6, ZC3HC1, ARHGEF10, SCFD1, SAP130, BRK1, ZMYM2, UBAP2, DIPK1B, RNF185, SMC3, CCN1, SLC35F3, RETREG2, C1orf198, SNAPC1, SMOC1, RHOG, SPON2, PINK1, TRAPPC2, GNAS, DEFB126, MTERF3, BTG3, MAP6D1, TJP2, CRBN, MTHFD1, NUP98, GPC6, MTFR1, CDHR3, SLCO1B3, SMCO2, SNW1, SMOC2, ORMDL3, ZFR2, RSBN1L, CPSF7, ASB8, PIGR, SAGE1, MGST1, HMGN1, NUFIP2, HOXC5, COL12A1, GSN, PRRT3, ZFP64, FGF12, CELSR2, DHX30, QTRT2, PEBP4, OSGIN1, PFKFB4, DENND1A, DBF4B, UQCRQ, ZNF439, HECTD4, LRRC37A2, PEX5L, ZMPSTE24, PUDP, YARS2, WTIP, PDIA5, STAG2, LATS2, SYTL2, SCN5A, APOM, JCAD, SH3TC2, ACTR5, C11orf16, NRG2, ARMH3, RBBP8, ZNF587B, PPP1R14A, NLN, DNAJC3, NRCAM, CSGALNACT1, WDR91, PPP2R5C, CMSS1, UBE2B, SAMD5, MAPK1IP1L, TNIK, MAPK8IP3, KHDC4, TRDN, TEX10, LRBA, PTRHD1, HSPA4, BCL3, MBD5, SCARA3, EYS, ARK2N, ANKUB1, BNIP3L, C12orf75, KAZN, SORT1, FAM161B, EPN1, TACO1, DRC9, CEP192, ABRAXAS2, PIGB, GLG1, NR3C2, SIL1, LIPC, CFAP20DC, ALDH6A1, NDUFC2, CHN1, SELPLG, LTN1, IPO11, WDFY2, AVL9, PDSS1, NTMT2, AP1S3, MYH13, PPP2CA, ARHGAP10, TMEM88, FSIP2, RXFP1, AGAP4, AGAP9, ACO1, TOR1AIP2, VAX2, ETFA, SEMA5B, PPME1, FGD4, RAI14, CYP51A1, P2RX1, SFSWAP, PKNOX1, TMEM132B, TAF2, MATR3, ZCCHC10, NLRC4, DNAH2, PPIP5K2, PTPN12, TMEM123, RLF, PF4V1, CDO1, CD86, IL2RB, WNK1, MIF4GD, PEX6, STEAP3, CEP20, DDI2, HMOX2, ARHGEF18, IK, H2BW1, DNM2, SCARB1, LRRC37A, MED17, TYSND1, ANO6, ALG8, ZNF280D, PALS1, FAM217B, UBTF, SRC, AVPI1, RRP1B, LAMC1, CFL1, SEMA6D, MON2, ZSWIM8, ANPEP, BRCA1, TDRD5, SUMF1, ADGRV1, CLPSL1, EYA1, PPP3R1, NAALADL2, FADS6, SPATA13, ACER3, ARMCX6, KLF5, NFAT5, DDA1, PCID2, HNRNPH1, CTDSP2, WDR37, ELK4, PI4KB, ZBTB20, ZBTB46, DNAH3, ACVR1B, HOXC4, SEMA4D, SMN1, STK40, ARMC1, ASXL1, TMEM37, ZNF583, FOCAD, ZNF786, INCA1, TRUB1, TACR1, FUOM, CDC42BPB, SEPTIN9, MRPL4, HLA-A, SLC49A3, NELFCD, COX16, NAB1, FGF18, KIF20B, IL1RAPL1, LHX6, ZZEF1, CD37, CEP72, PRKN, MACROD2, NECAB3, CTCF, LMO3, FAM185A, FAM177A1, SRGAP3, UBA2, USP50, CD101, PARP8, MPP7, HTN3, EHF, MRPS18B, NCK1, PACSIN2, MKRN1, ELAPOR2, CFAP54, SUPT20H, KRAS, TRPM7, UTP20, ROM1, TXN2, PSMD6, ABCC1, EDA, PCP4, ST6GALNAC4, CC2D1B, CSNK1G2, SWAP70, ZNF33A, AP3B1, SOWAHD, LACTB2, ATP8A2, NOL4L, GALK2, HSF2BP, ABCB1, SYT1, SLC26A6, HSP90AB1, SUFU, NBR1, NSF, S100A6, SNRPD2, PRR5L, EPS15, CNTN5, RAB18, WDR27, CCDC17, MAMDC2, TMEM179, ALK, SCUBE1, FILIP1, COPRS, B3GNT9, TEDC1, SKI, TTC23, GP1BA, AP1B1, MRTFA, IQGAP1, TRIM37, TMEM63B, NOP58, HDLBP, MLXIPL, UBE2H, XRCC1, KISS1, FCHSD2, CFAP144, FUBP3, GLOD4, ETFB, FYB2, DUS4L, NUP160, KCNJ6, MTDH, ITPR3, TTLL1, IRGM, CHCHD10, NECTIN2, CACHD1, UGCG, RIC1, AKR1C1, SLC25A45, KCNIP4, TRIO, CYB5R1, MASTL, BMPER, EYA2, CD44, NRG4, RAB11FIP1, HNRNPUL1, VPREB3, NDUFS4, ST6GAL1, TMEM170B, ZFAT, CEP162, PTPRS, EDAR, TM4SF20, PTK2, FRMD4A, FGF10, SPINK5, DYRK4, MOB3B, ANKFY1, FJX1, ADIPOR2, LAIR1, CYB5R4, IMPDH2, NMNAT1, WWTR1, IPO9, SPATA31F1, RMDN2, NNT, CDKN1B, MEIS1, PLB1, PLAAT1, UNC13D, ACAD10, ERGIC3, YARS1, NVL, DCLRE1C, WDR44, PIGU, KLHL15, PARVA, PTPRM, TRIM23, TSLIG3A, GALNT13, EXOC4, POU6F1, ASIP, FOXR1, HMGCR, ARHGEF17, BPNT1, ICOS, COLEC10, DENND6A, CUL5, IFT88, PLOD2, SCG5, WDR55, TMEM101, GABRA3, LIMD1, NECTIN3, ZNF135, CTDSPL2, SOAT1, RTRAF, MSH6, CD79A, VEPH1, PYY, CHP1, TIMD4, SHISAL2A, AMPD3, RAB30, FBXO34, OFD1, SNF8, TBCEL, ATXN7L1, RSPH10B, SCN4B, ZNF77, ATP6V0E1, VPS13B, ATXN3, GJC3, LARP1, WDPCP, EGLN1, EPRS1, PRMT5, RALY, SFMBT1, PCDH12, IL7R, TPX2, TMTC1, CYP26A1, JPT1, BACH1, JAK1, DBT, RANBP3, STAU1, RELL1, DST, TUBA4A, FCGR2B, WEE1, CHD5, INO80E, SCFD2, PPP1CB, SDHA, KCNQ1, TTLL13, LAMB1, LSM1, KCNH3, KDELR1, SF3A1, UBE4B, COL4A1, CADM4, CDC14B, ARMC2, SEMA6C, ACSS2, TRIP11, PDCL2, STX6, SPRED2, NUSAP1, PLCB1, FCRL3, XCL2, SNX2, TNFRSF19, SKAP1, CARS2, PLEKHS1, CANX, AGBL2, TPD52L2, CPA4, SIMC1, ANKAR, PRSS12, PRDM12, GMPS, VAV1, SBNO2, FAM221A, NHLH1, ASNSD1, ZNG1F, SENP6, PARP9, CCNH, ZCCHC8, NACC1, NSMCE2, CLDN18, RNASE10, NOD1, ARL6IP1, SNX11, UPK1A, GRAMD2B, CERK, CLTC, SYNDIG1L, ATP5F1E, NCOA3, ARPP19, PSMD12, NCOA6, MLLT10, ITGB5, RNF44, GEMIN4, MAPKAP1, STAT5A, SLFN12L, GGA3, C10orf105, KLHL12, RACGAP1, TCEA3, NFE2L3, COQ8B, MRPS18C, CPQ, FANK1, TRAM1, BIRC3, ARHGAP29, EFEMP2, HIVEP3, ARMCX4, HK1, ADAM32, PI4K2B, LMNA, BAG4, TMEM70, LMBRD1, TMEM243, SLC6A4, GOLGA5, CCNB1, FADS2, FSTL4, SIX4, CA1, GALNTL6, STX5, BLOC1S6, CMYA5, CTNND1, KANK2, CLDN16, C6orf132, MTIF2, PACRG, DPF1, NDUFA7, CFAP251, ZNF383, MPV17, HBP1, MAL2, ESR1, PAX3, SPATA7, EPS15L1, CDKL1, DUSP16, CES4A, CDH12, RASA1, SHROOM2, REV1, PITX3, ZDHHC6, PCMT1, SIX1, CASP2, NLRP4, CYREN, PTK6, SH3BP2, SMARCC1, CDK14, TCF7L1, PCCA, FAM193B, RNF144B, PLEKHH1, SH3D19, UPF1, TMEM163, CMTM4, ITGA8, SPC24, CLEC11A, INSL3, SNX24, STAT4, DEPTOR, CTNNA2, SRRM5, WDR26, PRR5, TRPC6, PCNX1, ZNF320, FSIP1, USP4, DAP3, STK11IP, PCGF3, SF1, MBTD1, SGIP1, GCN1, SCN3A, NBPF3, DDX55, NAAA, STON2, DNAJC15, GRB7, RPL39L, CHD1, CYP26C1, TFDP1, ANKS1B, UBC, VMP1, MCAM, AKR1B15, ZGLP1, CLEC3A, HIRA, ARHGAP42, SANBR, CDK6, SGCZ, MRPL47, BTBD9, SVIL, SMIM2, IFT57, MLPH, ABI1, PIAS2, PRIM2, KALRN, BBS9, C1QTNF12, DEPDC1B, ASTN2, C5orf15, PPP1R12A, AGFG1, MGRN1, TPST1, NID2, ZYG11B, PIK3CA, TNFSF18, TPM4, MKNK1, ATF7, LRRC69, GRAP2, NRDC, BTNL9, GALM, CDH8, FBXL13, CNTN6, SPIRE2, CORIN, CDK5RAP3, CBX3, RGS12, SPARCL1, SHMT2, CFAP53, JAK2, MND1, SSB, UBXN1, STT3B, ZBTB6, CDC20B, TENM3, LYZ, ADTRP, CAMK2A, TRIM11, CBLB, TOMM40L, PSMC1, MBD6, IKBIP, MLH1, LEAP2, NCOA2, ANXA4, SORL1, PLPP1, HIF1A, POLG2, TOMM70, LBHD1, PPP1R9A, KCNAB1, RHBDF2, BRD4, CTXN2, JRKL, MKX, ARL17A, EDEM2, IL20RB, TMEM131, SYAP1, CYB5B, ASH1L, MAML1, POFUT1, MACROD1, SNX7, RASL12, NUP188, TMED9, PFN2, ATAD2B, HELQ, STARD10, SPINK6, TFRC, SLC4A2, STK4, AOPEP, NUP214, B3GNT2, KANSL1, NUDT17, MNAT1, GUF1, BCAS1, BEND7, FAR1, BCAP29, RNF139, AGO2, DNAJC5, SLIT3, SPTLC2, PPM1E, FGF7, ERC2, MTNAP1, MYH10, CYP20A1, DIO2, PTTG1, ABL1, ZNF607, RAD18, MARCHF1, LAMB4, LAMA3, BABAM2, ASAP2, TLCD3A, PYURF, VPS37A, RAB3C, SMYD4, SLC25A21, MECOM, ZNF536, CUL7, ST3GAL3, SASS6, MAGI1, ACTL6A, ZNF347, TECTA, YWHAQ, EPS8L2, MAPT, KCTD1, CBARP, PHC3, NPM2, GPHN, GLS, ERG, XPR1, ABCC4, ANKRD61, CAMTA1, FDX2, TRIM2, SMYD3, MELK, RFX2, PTPRD, TRAPPC9, POLR3C, CD109, PALD1, KCNE5, AKIRIN2, DEPDC5, PHF20, C22orf42, LYPD6, NCAPH2, PAX8, NUP210L, SNX8, ABCG8, SLC24A2, FLYWCH1, PDE4D, ZNF621, PDLIM5, LRRC41, GSDMB, RAB7A, ZNF418, DEMA1, GSKIP, ZNF589, EQTN, AP1M1, TEAD1, LEO1, MEIG1, CTNNAL1, SYPL1, MGA, C19orf53, RUMY2, SULT1A2, DNM1L, CCDC126, BSDC1, OR7G2, MAML2, ZBTB26, IGSF3, ZBTB25, PIERCE1, VDR, DCBLD2, SLC34A1, UBN1, ZNF804B, GPBP1L1, MED15, CCDC60, POLN, BEST2, NCBP3, SLC30A10, VPS37C, CKAP5, TMEM143, RABGAP1L, NF2, CEP95, LDLR, DEAF1, GTF3C2, RPH3A, PAIP2, PSMB7, LIN52, SCUBE2, VWF, ECD, TMEM144, MDC1, PUS10, C12orf76, SLC6A16, KLHDC10, ACSM4, UBE2D2, DOK3, CFAP68, TIMP2, SH3GL3, CFAP36, FCHO2, APOA4, PLA2G12B, TOP6BL, TBL1XR1, TSPAN4, YAP1, ATP6V1B1, NTN4, WDR45B, FAM53A, NCAPG, KYAT3, ME1, ATP5MG, PSMD14, PPP1R12B, CLDN11, TEF, BMX, UVRAG, TSG101, LSMEM1, YPEL5, AARD, FERMT2, PTGER2, MROH7, FOXP1, ISLR2, ATP5ME, SLC29A3, PFDN5, KIF6, RNF10
Column: 41598_2019_39878_MOESM1_ESM.xlsx-S2-Unnamed_21
Caption: were analyzed using defuse, a package for prediction fusion transcripts from RNA sequencing (RNA-seq) data**1**  Supplementary Dataset 1

Genes (1058): USP6NL, TMOD1, SPINT1, AP3S2, TTLL9, EIF4EBP1, ORMDL3, NUP210, HSPA1A, CERT1, TTC28, PAPPA, KLRD1, SPEF2, MLLT10, SBF2, SLC12A8, CCDC88A, PARVA, SBF1, SAP30, ZNF33B, CHCHD3, ABL2, CELF1, STAT5B, ETHE1, YAP1, CACYBP, PNKD, PRIM2, UBE4B, ZHX1, LMNA, ARL1, CYP1B1, PTPRJ, NUBPL, MACROD2, ELOA, ACE2, GALK2, PHAX, GGT1, TMX2, GNPDA2, RAD51B, DISP1, SEMA5B, AKR1E2, GRM3, CCDC32, CFAP54, MCF2L, GBF1, TMEM184C, PTPN4, ZFX, RASA2, FAM222B, ARMCX4, LRRC58, CRELD1, NEO1, PPP1R18, PPP2R2A, ABCA1, MAST2, ACBD5, BAZ1B, AFG1L, CHML, COL12A1, GIPR, OSBPL2, RPAP3, TBPL2, PACSIN2, IK, XPR1, RPSA2, LSM1, COMMD2, TRPC4AP, HOXC5, TRIP11, UBE2D2, HSDL2, DDIT3, STAT1, CYREN, DUS4L, GDPD5, DNAJC1, ZNF571, SCN8A, PAPOLA, PAIP2, RACGAP1, PPP6C, LHX6, CLIP1, CTNNA1, DNAH3, ARHGAP11A, CLEC9A, GPBP1, TOGARAM2, NEMP2, CAPN9, DDOST, IFRD1, SCAI, ANKLE1, ZNF551, PIK3C3, SUFU, PCBD2, UBE2L3, SH3BP2, INSL6, TMEM179, PAMR1, PWP2, PDE4D, POLR2E, ERLIN2, YAF2, CHPT1, MUC16, UBE2J2, MATR3, ITCH, RAB3B, KTN1, NIT2, CSNK1D, TAF1, PDCD6IP, MB21D2, CANX, HSPA4, NDUFC2, CDC42BPB, USP34, CSE1L, FAM193B, POLE4, PPDPF, MOSPD2, BEND7, BBS9, SYT12, FLYWCH2, OCLN, SACS, PLEKHH1, THAP5, AGO2, UBE2H, CACHD1, GMEB2, MTREX, SPTLC3, DGCR2, AGPAT4, SLC6A16, TMEM101, RASSF6, POLDIP3, ACAT1, LEAP2, NEK6, TMEM216, ARHGEF10L, NALF2, TSPAN4, BAG4, CD163L1, PIGU, FBXO42, PITPNC1, UBXN1, CRMP1, FXN, CDK7, UQCRQ, ELAPOR2, PDCD6, WRAP53, HAUS4, EXO5, FDFT1, STOM, HOXC4, PEA15, SMCO2, PPM1H, CSTF2T, MAST4, RAP1GAP, TJP2, NOVA1, HNRNPH1, TRIM17, ZCCHC4, STS, CARS1, ITPRIPL2, ARHGAP10, ADRB2, PARL, WNK1, HNRNPA2B1, SPTAN1, COX16, TEDC1, IFT88, PTGER2, QKI, DDIAS, ZNF620, ZNF347, LGALS3, ACSL4, FEN1, CPSF6, PRKG2, ZMYND8, E2F1, SBNO1, ESCO1, KYNU, COLEC10, CCDC17, UBAC2, SORL1, FAM185A, AMDHD1, ZNF700, ITGA3, PBX3, RAB3IP, COL4A2, S100A5, NUDT9, PPP2R3A, CALD1, GPATCH2L, KIF1B, KLHL7, TRNT1, PPIP5K2, DTWD2, MBD1, PCNX1, KANSL1, USP8, RPL22, FCHSD2, SREBF2, GSDMC, MXRA7, GEMIN4, IQGAP1, AKIP1, ATP5PB, NECAB2, TOP2A, NVL, ARID3B, SEC24A, OIT3, NRDE2, LYPD6B, ZC3HC1, MTA2, TERF2, PPP1R1C, FAF1, PSKH1, TIMM50, PPHLN1, CT45A5, AUTS2, GOLT1A, RSRC1, VPREB3, LRRFIP2, SMARCC1, ORC3, MANBAL, MSI2, RGS12, IGSF5, CPA2, EXT1, GRB2, RAD51AP1, CTSB, MEIS1, AXL, DARS1, CLDN4, SF3A3, CLPS, CCM2L, HELQ, ABCF1, CTNS, MRPL47, HKDC1, ACTN1, SEH1L, SFI1, ITGAL, IL15, SVIL, EFCAB13, TBCEL, ADAMTSL3, MSMB, DEPDC1B, SERF1A, DHRS12, VAV1, CBX1, PDIA5, ZNF83, UBA2, MIER1, KIDINS220, OCIAD2, PTGR1, NECAP2, COL4A3, DNAAF9, G2E3, NAV1, UBE2Q2, LRBA, ABR, SLC71A1, USP33, CALB1, CYB5D1, WDR72, ADIPOR1, KDM2A, UTP6, DELE1, LCORL, YWHAQ, DHX32, ZNF143, ZNF738, DNAL1, ATRNL1, CHD4, CKLF, HPS4, SIPA1L3, MILR1, XPO7, PPP6R3, FAM227B, GPI, PANK3, VAX2, AFF4, TMEM248, HMOX2, RPL39L, MTHFD1L, NMU, PRELID3B, SLC35A3, RPL39, SBNO2, HOOK1, SMURF2, THBS1, FCHO2, FBXL20, MPV17, CBL, KIF3C, PPP1R9A, DNM1L, PTGFRN, PFN2, LRRC8C, CNOT8, NUDT1, CDK12, ENTPD5, AIG1, EQTN, GNPNAT1, ABCA4, SPINK9, CYP26A1, CHD5, TRIM2, MND1, NF2, CLPX, TEP1, GBP3, RPA2, TEAD2, CCDC88C, USP49, FARP1, BNC2, USP13, KCNMB3, WNT5B, COX4I1, SMIM29, MTMR10, DCAF8, SSR3, LEMD1, PSD3, RPS3A, FAR2, LDLRAD3, RPS6, EFEMP2, ITPKC, SASH1, GTF3C3, CHCHD10, BIRC3, PYY, BCL2L1, TCOF1, FBXO46, RAVER2, TMED2, NQO1, SEMA6D, SH3D19, OTUD6B, NDC80, NRG2, UTP11, PRPF39, NCAN, MCRS1, KAZN, NT5C, ALDH1A2, MFF, FGF4, TUBB, DNAJC3, DUSP3, PDE11A, ANPEP, TANC2, TSLIG1, ALDH6A1, NME2, RTF1, PCGF3, RAB9A, NBR1, VPS11, SMG1, CASP7, MTFMT, ZMYM2, MAPKAPK5, DENND2C, AHRR, SLC25A21, TMEM245, CDK6, WDFY1, SPPL2A, ACSBG1, CNRIP1, GLOD4, UBAP2L, ZBTB6, CCDC14, CLN8, CEP295, SNX30, ACTL6A, SCN2B, MYO9B, FCF1, PFKM, GRAMD4, COMMD1, CHCHD1, ASAP2, LAIR1, ADRA1A, EYS, TOR1A, RERE, TAF9, CCNH, ST8SIA5, PTPRM, C2orf76, STRBP, TPD52L2, SNX24, AMER3, EPS8L2, TEAD1, CRB2, SLC30A6, TMEM123, TAF2, RNH1, ZNF573, LARS2, ORAI1, CAMKK1, LDLR, MTCH2, RELB, AZGP1, KLHL23, CCZ1B, ATP8A2, TMED8, TSFM, PRKCH, GPX7, PIP5K1C, TSSK3, RIPPLY2, STK11IP, TBC1D3, CLTC, PPP1R3F, RXFP1, NDUFA8, ABHD12B, PATJ, ZNF582, ZNF511, IL20RB, ZNF20, ST6GALNAC6, ABRAXAS1, PPFIA1, NDST3, TECTA, ZSCAN1, ATF7, FERRY3, NRCAM, RHBDF2, CA13, SHANK1, DLC1, GCN1, TLCD3B, STAG2, RETREG2, CHD9, FBXO22, AOPEP, COX6B1, TRAPPC9, NUDT13, RNF4, ITPR1, RAB11FIP1, GATD3, PCMT1, ABCC1, HAVCR1, TGM2, MRPL1, KRR1, ERLEC1, LIG1, FBXO38, FILIP1, RSF1, RHOA, MYEOV, TIMM23, TRAPPC8, UBE2Z, PRKAR1A, SNX2, TSLP, SPRTN, LRP11, BLTP3B, FSTL4, STX6, WEE1, AKAP9, PUM1, DBT, C1QTNF6, GCLM, NPC2, UBE4A, HM13, ZNG1A, STT3B, WDR59, ETFA, CLU, SNRPA1, SAMD4B, SYT16, CELSR2, TYW2, ZNF45, CUL5, SWAP70, WDR91, ROBO1, GPR19, SRSF7, UNC5B, ABI2, LSM10, BCL7A, ZNF586, AP1M1, PDHX, SPON1, APOA2, KCTD17, NRXN3, CCDC138, WWC2, DDI2, RAD18, PHF10, PIAS3, EEF1AKMT2, FGD4, MTF1, GIN1, RRP36, ARMC8, C12orf56, TRPM7, BRWD1, SCUBE2, MAP4K5, WDR47, NPM1, UBN1, ADAM9, PKN1, ZC3H15, PHRF1, CAMTA2, SLC29A1, LASP1, MLPH, TMEM63B, SPRY3, DNM2, WNK2, ATF2, WDR43, EPB41L4A, LRRFIP1, MEIG1, LCLAT1, ST3GAL3, CDYL, STAC, ALDH1A3, APPL2, RCC1, UBA52, ITGB1BP1, BCAP29, PTPN12, AP3B1, USP36, MYL5, CTDSPL2, KDM4A, PPFIBP1, EML3, ACTR2, UEVLD, NCOR2, MFSD11, FRMD4A, BMPR1B, IFT172, FAF2, NXPH4, TNRC6C, SRC, BMPR2, NDUFV3, RAVER1, SLC38A12, FRMD8, KLC1, CSAG1, TBC1D23, ALG9, RASA1, PTPN2, SIK3, PLB1, ADIPOR2, MGRN1, CHRNE, SMIM3, PRICKLE1, PAWR, AIF1L, ATP5ME, DMTF1, SUCLG2, PRKCZ, SHISA9, PIEZO2, SCPEP1, B3GALNT2, TNPO2, FBXL7, TRIM37, SH3GL3, CYSLTR1, WDR6, EPRS1, ADNP2, ADCY3, GTPBP10, ZFYVE9, ANKUB1, PMP22, CD163, SCYL2, ARHGAP29, MAP2K2, AAK1, NDUFS4, NCAPD2, KHDC1, ATXN7, RDH13, GOLGA6A, MYO9A, TMEM33, STIM1, ARMH3, CLN3, NCOA2, SLC66A2, USP39, FAM47E, MTFR1, SIX4, PICALM, PRKAA2, PEX11G, GFPT1, SCAMP1, RRM2, ZMAT5, ERI1, ATXN3, PARP8, MYO1B, ZBTB26, RFC1, MRAP2, CD109, SCAMP4, WDR48, PIP5K1A, FAM222A, KREMEN1, JTB, KHDC4, HK1, HLA-G, ARL6IP1, RHOG, FA2H, CELF2, ATP6V1B1, INVS, NCK1, MTHFD1, CFL1, RGS10, GABRP, QRICH1, DAP3, FBLIM1, XKR9, DCAF12, POU6F2, C12orf76, FUOM, ANKAR, MNAT1, IARS2, PEX6, TCF12, LAPTM4B, PHF20, APBB2, AP1B1, GRAMD1C, SCN2A, RLF, CNOT2, NCSTN, ZNF804B, BSCL2, UQCRC1, BRK1, TTC39C, SRGAP3, ZNF425, ZNF383, SORT1, SHISAL2A, ASXL1, ALG8, LRRC37A, FOXRED2, KMT5B, TPM4, LAMB1, CCDC191, ZFAND3, CLDN1, TPX2, ZPR1, RNF180, POLR3H, MRPS7, DCAF7, UBE2G1, TBC1D13, MAP3K7CL, CIART, CBLB, NUP98, QTRT2, NBPF1, IFT57, MTBP, SMYD3, HGSNAT, PIGZ, MYH13, TMEM139, RAB40B, DNMT1, USP10, MTA3, FBXL13, EXPH5, WDR44, SULT1A1, SKP1, ZNF625, ASNSD1, CAV2, MECOM, FBXW7, RHEX, PNPO, ARRB1, SPTLC1, ZBTB25, ZFAT, ARMCX3, ELAPOR1, CSN2, CTSZ, DDAH1, CCPG1, CRK, DIPK1B, PUDP, SLC7A6, CPSF4L, MTERF3, ZSCAN23, ABCC4, POP5, PHAF1, TMED9, DCLRE1C, PIBF1, BRIP1, PRORP, C6orf47, EIF5B, RSBN1L, FBXO11, CAMSAP2, OFD1, SAR1A, GSS, POLR3C, BCOR, KCNN3, PABIR3, GDPGP1, IDI1, SBSPON, CDK5, ABI1, NUCKS1, VDAC1, LRCH3, APOL1, IFT25, PGAP2, HIF1AN, SCRN3, PDXK, NFATC3, RPS19, RIC1, SGPL1, ZBTB20, SLC49A3, NEDD9, SSBP2, DPY19L1, ERG, HMGCS1, ANO7, RTRAF, RPS6KB1, TBC1D22A, KIF13A, SLC8A1, CDHR3, VTI1A, PDE4DIP, SLC25A3, KCNA7, TNFSF12, PRDX6, ANKS6, TBL1X, PIGX, CREBRF, MOB3B, SUSD6, TRERF1, XRCC6, ZNF28, PALS1, PPP1R37, LRIF1, PPM1E, SDC2, KAT6A, NCK2, PIK3R3, SNX20, MRI1, FOCAD, SPIRE2, NELFA, GAS6, BPNT1, SHOC2, PBRM1, STAU2, CEP128, SENP6, COG5, FHIT, MYEF2, FAM151B, LRRC37A2, TM9SF1, YEATS2, VEGFC, ASAP3, ZNF154, ZMPSTE24, DNAJC25, FAM76B, PCSK2, MS4A4E, AP3S1, LAMC2, GPBP1L1, RIGI, GTF3C2, SUMF1, PARP15, ZNF280A, YPEL5, DIXDC1, EVI5, RAB11FIP3, DTX1, SYNM, SLC38A1, TRADD, RAI1, MSRA, WWOX, TNFRSF10B, KPNA1, RASGRP3, CNTN5, MITF, AKAP8L, VPS45, CXADR, NFIX, TM2D3, NSF, WDR41, CYP26C1, GPR75-ASB3, GNG10, PDE12, WDR33, BORCS5, KLHL29, PLOD2, FKBP2, JAK3, SMAGP, LMAN2, ZNF57, CORO1C, GSDMB, MAP4, ACER3, RPL6, RUFY1, PACRGL, KISS1, LIMK2, RPS18, SHANK2, CDH1, AIMP2
Column: 41598_2019_39878_MOESM1_ESM.xlsx-S2-Unnamed_30
Caption: were analyzed using defuse, a package for prediction fusion transcripts from RNA sequencing (RNA-seq) data**1**  Supplementary Dataset 1

Paper: PMC6401071 (part 1 of 2)
